Paper: PMC6322516
Source: Rummagene, which extracts columns of genes from supplementary tables. Genes are given as human symbols even where the study used another organism, and not in the table's order.

Column: cmar-11-419.nxml--Gene_symbol
Caption: were differentially expressed (P<0.05) in MTX-resistant CRPC xenografts. From these, we selected the top **2**  Top ten up- and downexpressed genes in xenograft of CWR22R vs its parent cellsCX3CL1AMBPNPYEPHA4AKR1C1BCL11AEPHA3CEACAM6TPT1BCLAF1KDM5DTNFRSF19GNG11FGBUSP11C1RRGS4COX7B2DKK1TFPI2
Genes (20): EPHA4, COX7B2, USP11, C1R, AKR1C1, AMBP, CEACAM6, NPY, FGB, CX3CL1, RGS4, TNFRSF19, TFPI2, EPHA3, BCLAF1, BCL11A, DKK1, KDM5D, GNG11, TPT1
